Paper: PMC3916755
Source: Rummagene, which extracts columns of genes from supplementary tables. Genes are given as human symbols even where the study used another organism, and not in the table's order.

Column: mmc3.xls-Sheet1-Supplementary_Table_2
Caption: reduction of gene expression (FDR < 10−10) or not expressed in hiPSCs (Figure 2C; **Table S2**)  Table S2. Gene-Expression Analysis of Genes with Promoter Methylation Changes during Reprogramming, Related to Figure 2
Genes (238): ABHD8, ACOX2, ACVR1, ADAM33, ADIRF, AGT, AGXT, ALDH3A1, ANGPT2, ANGPTL2, ANGPTL5, ATG12, BAD, BHMT2, BLOC1S2, BMERB1, BTN3A3, C1QTNF6, C1QTNF7, C4BPA, C5AR1, C7, CALCRL, CARD9, CAT, CAVIN2, CCL2, CD2, CD248, CD302, CD59, CD96, CDC42EP5, CDKN1C, CIMAP1C, CLCA1, CLEC11A, CLEC1A, CLIC2, COL16A1, COL1A1, COL3A1, COL6A3, COL8A2, CORO2B, CREB5, CSMD1, CSNK1D, CTSF, CTSK, CTSS, CX3CL1, CYP2J2, CYTH4, DAAM2, DAND5, DDR2, DLC1, DLK1, DMPK, DPT, EDN3, EDNRA, ELN, EMCN, EMILIN1, EMP1, ENG, ESM1, F2RL2, FAIM2, FAM107A, FAM180A, FAM89A, FAP, FGF7, FHIT, FHL2, FMOD, FOXP2, FYB1, GAMT, GAS2, GBP2, GDF15, GDF5, GLDN, GLIS1, GLTP, GNB3, GNG12, GPNMB, GSTM5, HERPUD1, HGF, HSPB6, HTR2A, IFI16, IFI44L, IFIT2, IFIT3, IFNAR2, IGF2, IL11, IL11RA, IL17RC, IL1RN, IL21R, INHBA, ISG20, ISLR, ITGBL1, JAKMIP2, JOSD2, KCNA1, KCNE4, KCTD18, KLHL41, KMT2C, KRT17, LCAT, LGALS1, LILRB3, LMNA, LRMDA, LRRC17, LTBP3, LYST, MAP3K14, MBNL1, MBNL2, MEOX1, MFAP2, MMP3, MMP7, MPG, MSRA, MSRB2, MVP, NAGLU, NAV3, NCALD, NCOR2, NDST4, NHERF2, NINJ2, NNMT, NTF3, OLFML1, OLFML3, OSBPL5, OSTM1, PALM, PCDHB16, PCDHB6, PCDHGA12, PCDHGB4, PCOLCE, PDE1A, PDE7B, PDGFRB, PDLIM4, PECAM1, PHLDB1, PIDD1, PLA2G4C, PLAAT4, PLAT, PLD1, PLEKHA4, PLOD2, PPP1R7, PRICKLE2, PTGES, PTPN22, PYGO1, RAC2, RGPD5, RGS20, RHOD, RHOJ, RNH1, RPS6KA2, RUFY3, S100A3, S100A4, S100P, SCARA3, SERPINA5, SERPINB6, SERPINF1, SGCA, SGCD, SIRT2, SLC16A4, SLC67A1, SLC7A9, SNCG, SNX14, SOSTDC1, SP100, SP110, SRPX2, STAT3, STIM1, SURF4, SYNE1, SYT11, TBC1D10B, TFPI, TIMP3, TLR4, TMEM100, TMEM109, TMEM119, TMEM204, TMEM42, TMEM71, TNFRSF11B, TNFRSF14, TNFRSF19, TNS3, TRIM55, TRPC3, TTC3, UAP1L1, UBD, VNN2, VPS53, VSTM4, WBP1L, WDR47, XPNPEP2, ZCRB1, ZFP3, ZFP37, ZMYND12, ZNF135

Column: mmc3.xls-Sheet1-Unnamed_1
Genes (319): AANAT, ABCA3, ABCC2, ACKR1, ACOT11, ACOT2, ADAMTS13, ADCK1, ADGRB1, ADGRE3, ADORA2A, ADPRHL1, ADSS1, AIPL1, AJAP1, ALOX15B, ANGPTL1, ANK2, ANKRD40CL, AOC3, APOBEC2, APOBEC4, AQP3, ARSF, ASB4, ATP1A2, B3GALNT1, BCAS1, BCL2, BCO1, BPI, BPIFB4, BRD4, BTNL9, C1QTNF3, CABP2, CACNG5, CASQ2, CCDC13, CCDC198, CCDC60, CCKAR, CCL18, CCL23, CCL26, CCM2L, CD1B, CD200R1, CD209, CD3E, CD53, CD84, CDH5, CDYL, CEACAM4, CEP63, CHRNA10, CHRNA2, CHRNB3, CHRND, CHRNG, CHST13, CIMAP2, CLEC3A, CLEC3B, CLEC4C, CLIC3, CLPS, CMTM5, CNKSR1, CNTN6, COLEC11, COX4I2, CRX, CRYGA, CRYGD, CSF3, CSNK1E, CSPG5, CST5, CST6, CST9L, CTNNA3, CUL4A, CYP2W1, CYP8B1, DCT, DEFA5, DES, DKK4, DMBX1, DSG1, EDDM3B, ELANE, EPX, EXOC6, F8, FABP2, FBN3, FBP2, FBXL22, FBXW10, FCRL1, FGF23, FOXK2, FXYD1, GABRA1, GABRG2, GABRR1, GALR3, GATA4, GBP6, GC, GDPD4, GIMAP1, GJB1, GLP2R, GPA33, GPHA2, GPR183, GPR25, GZMA, HAS1, HBZ, HCAR1, HK1, HLA-DQA2, HPN, HRG, HRH2, HTR1D, HTR3B, IBSP, INPP5J, IRGC, ISM2, KCNG4, KCNJ9, KCNMB1, KCNQ1, KCNQ2, KHDRBS2, KIF25, KLB, KLHDC7B, KLK1, KLK10, KLK12, KRT24, KRTAP17-1, L3MBTL2, LBP, LDHD, LEFTY2, LIPE, LMTK1, LTF, LY6K, LY86, LYZ, MAFK, MAP4K1, MAPK8IP2, MARCO, MC2R, MCF2L, MEN1, MFRP, MINDY1, MLN, MMP20, MOS, MPO, MPPED1, MPZ, MUC7, MYH7, MYO1F, MYOG, MYOM2, MYOT, MYOZ2, NAT8, NCR1, NEURL3, NOTCH4, NR1I3, NRIP2, OASL, OCM, OPRD1, OR10A4, OR10J1, OR7C1, OTOF, OTOR, P2RX6, PALMD, PAOX, PAQR6, PCDHA13, PCDHB15, PCK1, PDE4A, PDILT, PDYN, PGLYRP1, PHACTR4, PHKG1, PKP1, PLA2G1B, PLA2G3, PLAC1, PLP1, PNOC, POU6F2, PPCDC, PPP1R17, PRAP1, PRG2, PRODH2, PRR7, PRRG3, PRSS50, PRTN3, PRX, PSTPIP1, PTGDR2, PTPN20, PTPRH, PXN, RAD54L, RBFOX1, RDH12, RFLNA, RGR, RHO, RTEL1, RTP1, S100A7, SAA2, SACK1F, SCGB3A2, SEC14L2, SEMA3B, SERPINA10, SERPINA12, SFI1, SFTPB, SH2D3C, SH2D4B, SLA2, SLAMF6, SLAMF7, SLC16A8, SLC17A8, SLC18A1, SLC22A8, SLC22A9, SLC23A1, SLC25A47, SLC34A1, SLC37A1, SLC39A12, SLC39A2, SLC43A3, SLC45A2, SLC4A1, SLC5A10, SLC6A12, SLCO2B1, SNORC, SNRPN, SPATA12, SPESP1, SPG7, SPINK7, SPRR1A, SPRR1B, SRARP, SSRP1, SSTR5, STMN4, SULT1A1, SULT1C2, SYNPO, TAT, TBC1D10A, TCERG1L, TDRD5, TERT, TESC, TFF3, THEMIS2, TMEM121, TNFRSF18, TNFRSF4, TP53AIP1, TP53TG3, TRPM1, TRPV3, TSGA13, TSPAN1, TSPOAP1, TTC22, TYROBP, UBASH3A, UCN3, UPK3B, VPREB1, WFDC1, WFDC10A, WFDC13, WFIKKN2, WNT10B, ZGPAT, ZNF513, ZP3, ZP4

Column: mmc3.xls-Sheet1-Unnamed_2
Genes (28): CACHD1, CBX2, CER1, DAPK1, DDR1, DPPA2, ELMO3, GNAS, KRT8, LARP1, LEFTY1, MBP, MEST, NUP50, OSBPL10, PPP1R16B, PPP1R9A, PTPN6, RAB25, RALGPS2, RBP1, SCNN1A, STC2, TAGLN, TMEM88, TNFAIP8, VAMP8, VANGL1

Column: mmc3.xls-Sheet1-Unnamed_3
Genes (24): ALX4, ARHGEF11, C1QL1, CDKN2B, CHN2, DNAH3, EYA4, F11, FGF18, GJB7, HLCS, HYAL2, MYEF2, PAX8, PKP3, PSKH2, RBBP8NL, RSPH6A, TAMALIN, TBX4, TBX6, TEKT4, THRB, ZBTB16

Column: mmc3.xls-Sheet1-Unnamed_4
Genes (257): ABCA4, ABCC11, ACOX2, ACSBG1, ACTA2, ACYP2, ADGRB1, ADIRF, AGBL2, AGT, AGXT, ALDH3B2, AMPD1, ANGPT4, ANGPTL5, ANGPTL6, AQP10, ARSD, ASAH2, BDKRB1, BTN3A3, C1QTNF7, C1orf54, C8orf34, CA9, CABYR, CACNA1H, CALM2, CASP1, CATSPERE, CAVIN2, CBLN4, CCDC62, CCDC68, CCL2, CCL3L1, CCR6, CD1A, CD248, CD302, CD96, CFLAR, CGAS, CIMAP1C, CLEC11A, CLEC3B, CLEC4F, CLPS, CMKLR1, CNGA2, COL16A1, COL1A1, COL3A1, COL6A3, COLEC10, CORO2B, COX7A1, CPA4, CRYGA, CRYGD, CSF1R, CSNK1D, CSRP1, CSRP3, CST11, CTSF, CTSG, CTSO, CXCL10, CYP1A2, CYP2F1, DAAM2, DDR2, DEFB1, DEPP1, DLC1, DMPK, DNTT, DYRK4, EDDM3B, EDNRB, EMILIN1, EMP1, EXTL1, F7, FAM89A, FAP, FBXO4, FFAR3, FGF7, FHL2, FKBP11, FMOD, FRK, FRMPD2, FUT3, GDF5, GLIPR1, GLRX, GNA11, GNE, GPR82, GRIK2, GSTM5, GYG2, GZMB, GZMH, HAS1, HAVCR2, HSPA2, HSPB3, HSPB6, IFI44L, IFIT2, IFNA21, IGF1, IL6ST, INHBA, INMT, IRX2, ITLN1, JAML, JOSD2, KAZALD1, KCNA10, KCNC3, KCNE4, KRT16, KRT24, KRT4, KRTAP11-1, LALBA, LAT2, LGALS1, LMO7, LRRC17, LRRC74A, LY6E, LY9, LY96, LYNX1, LYPD5, LYZL4, MAGEA11, MAPK10, MARCO, MBNL1, MC2R, MCCC2, MEP1B, METTL27, MGMT, MMP26, MS4A6A, MVP, NAT8, NAV3, NNMT, OLFML2A, OR5V1, ORM1, OSCAR, PANX3, PARVG, PCDHA13, PCDHB12, PCOLCE, PDCD1LG2, PDE7B, PDGFRB, PGLYRP3, PHLDB1, PI3, PIWIL2, PLA2G2A, PLD1, PLEKHA4, PLSCR4, PNLIP, PPP1R3C, PPP2R2B, PPP3CC, PRUNE2, PTP4A3, PXMP4, PYHIN1, RDH5, REG1A, REG1B, RGPD5, RHOJ, RIN2, RSAD2, RUFY3, S100A16, S100A4, S100A6, SCOC, SDR9C7, SDSL, SELENBP1, SELP, SERPINB6, SIRPB1, SLAMF1, SLC13A2, SLC15A4, SLC16A4, SLC36A2, SLC43A3, SLC5A10, SLC67A1, SLC6A18, SOX8, SP100, SP110, SPATA46, SPATS1, SPRR2E, SPRR3, SPRR4, SRPX2, SULT1A1, SYNC, TAPBPL, TEK, TEX101, TGFB1I1, THEM6, TIMP3, TM4SF1, TMBIM1, TMEM119, TMEM42, TMEM71, TMPRSS6, TNFSF13B, TNFSF4, TNR, TP53TG3, TRIM38, TRPV6, TSPYL5, UBASH3A, UNC93A, UPF3A, VAMP5, VNN2, WFDC9, ZFP3, ZIM2, ZMYND12, ZNF135, ZNF177, ZNF266, ZNF619, ZNF77

Column: mmc3.xls-Sheet1-Unnamed_5
Genes (307): ACOT11, ADCK1, ADGRF4, ADORA3, AJAP1, AKT3, ALDH3A1, ALDH3B1, AMBP, ANKRD40CL, AOC2, AOC3, AQP4, ARAP1, ARHGAP45, ARHGAP9, ARHGEF16, ARHGEF4, BOLA1, BPIFB3, BRD4, BTNL8, BTNL9, C3orf62, CACNG5, CAD, CALML3, CCDC13, CCL1, CCL15, CCL18, CCR3, CD163, CD1B, CD200R1, CD48, CD53, CD84, CFHR1, CFHR2, CHRNB3, CLCA1, CLEC3A, CLEC4C, CLEC4D, CNGA3, CNKSR1, CNTNAP4, COL9A1, CPT1B, CRHR1, CST9L, CTNND1, CYP26C1, CYSLTR1, DCDC2, DEFA6, DEFB103A, DEFB105A, DEFB106A, DEFB126, DES, DMBX1, DSG1, EDAR, EGFL7, ENPEP, EPPIN, EPS8L1, EPX, FAT2, FBN3, FCGBP, FCGR3A, FCGR3B, FCRL2, FGF23, FGF6, FOLR1, FOXK2, FOXL1, FRMD1, FSHR, FXYD4, FZD10, GABRA5, GALNTL5, GAS2, GBP4, GC, GDF2, GDPD4, GET3, GIMAP7, GJA5, GJB5, GP2, GPLD1, GPR143, GPR183, GPX5, GRAP2, GUCY2F, H4C1, HABP2, HECW1, HK1, HOXC10, HPN, HRG, HRH2, HSD3B1, HTR2A, HYAL4, IBSP, IFNG, IFNK, IL17RC, IL19, IL1RN, IL22RA1, IL37, INHBC, IQCF1, KCNK16, KCNK17, KCNK3, KCNQ1, KHDRBS2, KLHDC7B, KLK10, KLRC1, KRT14, KRT17, KRTAP13-3, KRTAP13-4, KRTAP15-1, KRTAP19-1, KRTAP19-3, KRTAP21-1, LACRT, LBP, LCE1D, LCE3D, LCN1, LDHAL6A, LGALS14, LIPE, LMAN1L, LY86, MAP4K1, MASP2, MCF2L, MED14, MEP1A, MFAP2, MLN, MMP20, MNDA, MOS, MS4A1, MS4A2, MS4A3, MSR1, MUC7, MYBL2, MYBPC1, MYH1, MYH4, MYOC, MYOT, NAT2, NCOR2, NDST4, NEUROD6, NME8, NPPA, NR1I2, NRXN1, NUP210, OLFM4, ONECUT1, OR10A5, OR1E2, OTOR, PAPPA2, PAQR6, PAX4, PCDH12, PCDHB15, PCDHB3, PCK1, PCP4, PCSK9, PDCD1, PDE6C, PEG3, PHKG1, PI15, PIP, PLEKHS1, PLP1, PNLIPRP1, PPM1A, PRAP1, PRB2, PRDM16, PRSS16, PRSS55, PSTPIP1, PTPN20, PTPN22, RASSF1, RBFOX1, RBP2, REG3A, REG3G, RFLNA, RGS8, RIMS2, RNASE3, RNLS, RORC, RPE65, RTEL1, S100A8, SAA4, SACK1F, SCGB3A2, SDS, SEMA3G, SEMA4G, SEMG2, SERPINA1, SERPINA10, SERPINA4, SERPINB12, SETD6, SH2D3C, SH3BP5, SLA2, SLAMF6, SLAMF7, SLC13A1, SLC17A1, SLC17A8, SLC22A2, SLC23A1, SLC25A47, SLC36A3, SLC39A12, SLC9C2, SLPI, SNRPN, SOX2, SPAM1, SPIC, SPRR1B, SPRR2D, SRCAP, STON2, SYN3, SYNPO, TAS2R60, TBC1D10A, TCERG1L, TCL1A, TCN1, TDRD5, THEM5, THEMIS2, TKTL2, TLR7, TMEM204, TNFSF11, TNNI3, TRDN, TRHR, TRIM29, TRIM42, TRIM63, TRPM2, TRPM8, TRPV5, TSGA13, TSNARE1, TSPAN1, TXK, UBQLN3, UMOD, VGLL2, VSIG4, VTCN1, WFDC11, WFDC12, WFDC13, WNT8A, WT1, XCR1, ZAR1, ZFP42, ZNF157, ZNF19, ZNF366, ZNF454, ZP3, ZP4

Column: mmc3.xls-Sheet1-Unnamed_6
Genes (91): AMT, ANKRD9, ARHGEF11, BRCA1, BSCL2, CACHD1, CALD1, CARD10, CBLC, CBX2, CCDC47, CCR7, CD9, CDCP1, CDX1, CEP85L, CHFR, CLUL1, COL9A3, CRIPTO, CSNK1E, CXCL12, DAB2IP, DAPK1, DDR1, DLX5, DNMT3A, DPPA2, EGF, EPHA1, EXOSC2, FABP7, FBXO2, FGF11, FGF18, FUOM, GAL, GATA4, GJB2, GJB7, GP1BB, GRB10, GRIP1, HAPLN1, ICAM3, IMP4, ISYNA1, KCNAB1, KRT8, LAD1, LAMC2, LRRFIP1, LYAR, MALL, MEST, MTSS1, NEBL, NEIL1, NOC2L, NUP50, PAXX, PHACTR2, PICK1, PIPOX, PSEN2, PTPN6, RAB25, RBP1, RPS2, RTKN, SALL4, SLC29A1, SNRPB2, SOCS4, SOX10, SOX15, SPMIP5, STRA6, SUSD2, TACSTD2, TBC1D14, TCL1B, TM4SF18, TM7SF2, TMC6, TMEM88, TPM1, TRIP13, USP44, VAMP8, ZNF532

Column: mmc3.xls-Sheet1-Unnamed_7
Genes (100): ACSBG2, ADAM12, ADAMTS8, ALX4, AMPD3, ANKRD33, BNC1, C1QL1, CACNG7, CAMK2A, CAMKK1, CCDC177, CCN4, CDKN2B, CHRD, CMTM2, CNR2, CPA5, CTAGE1, CXCR5, DEFB123, ELANE, ENTPD2, EREG, F11, FAAH, GATA2, GATA5, GLIS3, GNAS, GNMT, GPR12, GPR62, GRIK4, HOXB6, HPD, HSF4, IL15RA, IL36R, IL4I1, KCNA3, KCNJ4, KCTD4, KRT7, LAMA3, LRRC4, MACROH2A1, MARK2, MBP, MLC1, MOXD1, MYEF2, MYEOV, MYO1C, NAGS, NFATC2, NTNG2, P2RY2, PAX8, PCDHGC4, PDZK1, PF4, PITPNM3, PPP1R16B, PREX1, PRG3, PRTN3, PYY, RAC3, RAMP1, RASGEF1A, RASSF5, RSPH6A, SCMH1, SCT, SGPP2, SLAMF8, SLC6A12, SLCO4A1, SMPD3, SORBS3, SPON2, TAGLN, TAMALIN, TBR1, TBX4, TBX6, TCAP, TCEA2, TEKT4, THRB, TLE6, TNFAIP8, TNFRSF10C, TNFRSF25, TNFRSF4, TNS4, TRIM54, TTF1, WT1

Column: mmc3.xls-Sheet1-Unnamed_8
Genes (310): ABCA3, ABCC11, ABCG1, ACAP2, ACTA2, ADAM21, ADAMTS14, ADIRF, ADPRHL1, AGA, AGXT, AJAP1, AKT3, ALDH3B1, ALG1, ALKBH3, ANGPTL2, APOBEC3B, APOL6, ARHGAP22, ARSG, ATG4A, ATP5F1D, BAD, BGN, BHMT2, BOLA1, BTN3A3, BTNL2, C1QC, C1QTNF2, C1R, C1S, C3, C3orf18, C8orf34, CALB2, CAPN3, CARD9, CASP1, CAT, CATSPERT, CAVIN2, CBLN2, CBLN4, CCDC57, CD226, CD248, CD302, CDC42EP5, CEP63, CFD, CGREF1, CHCHD2, CLEC10A, CLEC3B, COL16A1, COL1A1, COL6A3, COL8A2, CORO2B, CORO7, CPA4, CPEB4, CPQ, CPT1B, CSNK1D, CSRP1, CTHRC1, CTNNAL1, CTSF, CTSK, CTSS, CXCL8, CYB5R3, DAND5, DDR2, DIO2, DIP2C, DIRAS3, DMPK, DPT, DYNLT3, DYRK4, ECE1, EDEM1, EDN3, EIF4E, ELANE, ELN, EMILIN1, EMP1, ENG, EXOG, F10, F2RL2, FAIM2, FAM180A, FAP, FBXL22, FHL2, FKBP11, FSTL3, FUT5, GAMT, GBP1, GDF5, GGT1, GHRHR, GIPC1, GLIPR1, GLIS1, GLRX, GNA11, GNE, GPNMB, GRB2, GRIN2D, GSTM5, H1-1, H2BC3, H3C1, H3C3, HPS3, HSPA2, HSPB3, HSPB6, HSPBP1, IFI16, IFI35, IFI44L, IFIT2, IFIT3, IFNGR2, IL11, IL11RA, IL18RAP, IL1B, IL1RN, IL21R, IL37, IL6ST, IL7R, IRAG1, IRAK1, ISG20L2, ITGBL1, KCNQ2, KCTD18, KIF2C, KLHL40, KLK2, KMT2C, KTI12, LAT2, LAX1, LCE3D, LEP, LGALS1, LILRA3, LMO7, LRRN3, LTBR, LY96, LYPD5, LYST, MAP1A, MASP1, MATN4, MBNL1, MKRN3, MMP27, MMP3, MOB3A, MRPL42, MSN, MTERF2, MTMR3, MTO1, MVP, NABP2, NAV3, NCALD, NCAM2, NCKAP1, NHERF2, NID1, NNMT, NTRK1, NUP58, OPCML, OSBPL5, OSCAR, OTOF, OTOS, P2RX5, P2RX6, PAOX, PAQR4, PCGF6, PCOLCE, PDCD1LG2, PDE1A, PDE4D, PDE7B, PDGFRB, PGM3, PHACTR4, PHLDB1, PIP4K2A, PIWIL2, PKN1, PLAAT4, PLAT, PLEK2, PLPP3, PLPP7, PLXNB3, POLD4, PPM1A, PPP1R7, PPP3CC, PRLR, PTGDR2, PTGES, PTGIR, PTPN22, PTPRH, PUM2, PYGO1, QNG1, RAC2, RAD9B, RGS20, RHOD, RHOJ, RIN2, RNH1, RPS6KA2, RUFY3, RUNX1, S100A16, S100A2, S100A4, S100A6, SCARA3, SCNM1, SEC14L2, SEMA3B, SERPINB1, SFI1, SGCA, SGCD, SGCG, SIRT2, SLC16A4, SLC35E4, SLC41A2, SLC43A3, SLC4A4, SMAP1, SMARCAL1, SNAPC2, SP100, SP110, SPG7, SRPX2, SYNC, SYT11, TAB1, TANK, TAPBPL, TAS2R19, TCEA2, TCIM, TGFB1I1, TH, TIMP3, TM4SF4, TMEM109, TMEM119, TMEM204, TMEM71, TMOD3, TNFRSF14, TP53TG3, TRIM29, TRIM38, TRIM49, TSPYL5, UBE2D4, UBE2T, UCK1, UCN2, VAMP5, VSTM4, WDR47, WFDC1, WIPF1, ZFP3, ZNF135, ZNF266, ZNF354C, ZNF471, ZNF502, ZNF560, ZNF562, ZNF585A, ZNF585B, ZNF662

Column: mmc3.xls-Sheet1-Unnamed_9
Genes (749): AANAT, ABCB11, ABLIM1, ACKR1, ACMSD, ACOT2, ACTL6B, ACTRT1, ACTRT2, ACY3, ADAM7, ADAMTS13, ADAMTS17, ADAMTSL2, ADCK1, ADGRB1, ADGRD1, ADGRE3, ADGRF4, ADH1C, ADIPOQ, ADRA2C, ADSS1, AGBL2, AIF1, AK1, AKAP14, ALAS2, ALDH3A1, ALDH3B2, ALDH8A1, ALDOB, AMBN, ANGPTL5, ANK2, ANK3, ANKRD40CL, ANP32D, AOC2, AOC3, APCS, APOBEC4, APOC3, APOC4, AQP10, AQP3, AQP8, ARAP1, ARL14, ARSF, ASAH2, ASB4, ASGR2, ATP10A, ATP13A4, ATP2A1, ATP4A, B3GALT1, B3GALT2, BCL2L14, BCO1, BMP10, BMP15, BPI, BPIFA3, BPIFB2, BPIFB3, BPIFB4, BPIFB6, BRD4, BTNL8, BTNL9, C1QTNF3, C3orf62, C4BPA, C4orf17, C7, CA1, CACNG3, CACNG5, CAPZB, CASQ2, CCDC125, CCDC13, CCDC198, CCHCR1, CCK, CCKAR, CCL1, CCL11, CCL15, CCL16, CCL18, CCL23, CCL8, CCM2L, CCNB3, CCR6, CD101, CD14, CD1B, CD1E, CD2, CD200R1, CD209, CD244, CD33, CD3E, CD48, CD53, CD5L, CD80, CD84, CDCP2, CDH18, CDH8, CEACAM3, CEACAM4, CELA2B, CES1, CES5A, CFAP107, CFHR1, CFHR2, CFHR5, CHAD, CHI3L2, CHRM1, CHRNA2, CHRNA3, CHRND, CHRNG, CHST13, CIDEC, CIITA, CKM, CKMT1B, CLCA1, CLEC12A, CLEC12B, CLEC3A, CLEC4C, CLEC4D, CLPS, CMTM2, CMTM5, CNGA1, CNGA2, CNGA3, CNGB3, CNTN2, CNTN4, CNTN6, COL9A1, COX4I2, COX6A2, CPA6, CPN1, CPNE6, CPO, CPXCR1, CREG2, CRISP2, CRX, CRYGD, CSNK1E, CSRP3, CST11, CST5, CST9L, CTLA4, CTNNA3, CTRB1, CTSG, CX3CL1, CX3CR1, CYP2J2, CYP2W1, CYP3A4, CYP4F11, CYP4F2, CYP4F3, CYP4Z1, CYP8B1, CYSLTR1, DAO, DCAF12L1, DCD, DCDC2, DCT, DDX4, DDX43, DEFA1, DEFA5, DEFA6, DEFB1, DEFB105A, DEFB106A, DEFB126, DEFB129, DES, DHX38, DKK4, DLC1, DMBX1, DMD, DNTT, DPEP2, DPP6, DSC1, DSG1, EDDM3B, EFCAB13, EFCAB3, EGFL7, ELOVL3, ELSPBP1, ENPEP, EPB42, EPPIN, EPS8L1, EPX, ERBB2, FAM107A, FAT2, FBN3, FBXW10, FCGBP, FCGR1A, FCGR3A, FCGR3B, FCN1, FCN2, FCRL1, FCRL2, FCRL3, FETUB, FFAR3, FGF17, FGF23, FGF6, FGG, FGL1, FPR1, FSHB, FTHL17, FXYD1, FXYD4, FYB1, G6PC1, G6PC2, GABRA2, GABRA5, GABRA6, GABRR1, GAL3ST1, GALNT3, GALNTL5, GALR3, GAPDHS, GARIN6, GAS2, GAS2L2, GATA4, GBP6, GC, GCSAM, GCSAML, GDF2, GDF3, GDPD4, GIMAP1, GIMAP2, GIMAP4, GIMAP5, GLYAT, GML, GNRH2, GP2, GPA33, GPLD1, GPR25, GPR37L1, GPR42, GPR82, GPX5, GRAP2, GRM7, GRM8, GUCA1A, GUCY2C, GUCY2D, GUCY2F, GYS2, H4C1, HABP2, HAMP, HAS1, HBZ, HK1, HLA-DPB1, HNF4A, HPD, HPR, HRG, HRH2, HS3ST1, HSD17B13, HSD3B1, HSPA12B, HTR1D, HTR3B, IBSP, IER2, IFNA21, IFNG, IGF1, IL17RC, IL19, IL22, IL22RA1, IL31RA, IL36RN, IL5RA, INS, IQCF1, IQCF2, IRAG2, IRGC, ITGA2B, ITGAX, ITIH1, ITIH2, ITK, ITLN1, IVL, KCNA1, KCNE4, KCNG4, KCNH4, KCNJ14, KCNMB2, KCNMB3, KCNQ1, KIF25, KLB, KLF1, KLHDC7B, KLHL41, KLK1, KLK10, KLK11, KLK3, KLK5, KLK9, KLRC1, KLRG1, KMO, KRTAP10-8, KRTAP13-1, KRTAP17-1, KRTAP19-1, KRTAP19-2, LACRT, LBP, LCE1A, LCE1B, LCE1D, LCE1F, LCE2C, LCE2D, LCE5A, LCN6, LECT2, LEFTY2, LGALS14, LILRA2, LILRA4, LIPE, LMTK1, LRMDA, LRRC17, LTF, LY86, LY9, LYPD2, LYZL4, MAFK, MAGEA11, MAGEB3, MAGEC2, MAGEC3, MAGEE2, MAP4K1, MAPK4, MAPK8, MARCO, MAS1, MBL2, MC2R, MC4R, MCF2L, MEFV, MEOX1, MEP1A, MEPE, MFAP2, MINDY1, MMP26, MMP7, MNDA, MPG, MPO, MPZ, MRGPRX1, MROH7, MS4A1, MS4A12, MS4A2, MS4A3, MS4A7, MSR1, MUC7, MUCL3, MYBPC1, MYF5, MYH1, MYH4, MYH6, MYL1, MYL2, MYL4, MYO1F, MYOC, MYOM2, MYOT, NAT8, NCR1, NDST4, NEU4, NEUROD6, NMUR2, NOVA1, NOX1, NPFFR2, NPPA, NR1I3, NRIP2, NRXN1, NRXN3, NXF3, OASL, OCM, OR10A4, OR10H1, OR10J1, OR12D2, OR12D3, OR1A2, OR1D2, OR1F1, OR1G1, OR2B2, OR2F1, OR2W1, OR6A2, OR7A5, OR7C1, OTOR, P2RY10, P2RY4, PABPC3, PADI4, PAPPA2, PAQR6, PATE1, PATE2, PAX1, PAX4, PBOV1, PCDH12, PCDHA13, PCDHB14, PCDHB15, PCDHB16, PCDHB3, PCDHB6, PCK1, PDE2A, PDE6C, PDILT, PDYN, PDZRN4, PEG3, PGAM2, PGK2, PGLYRP1, PGLYRP2, PHKG1, PI15, PI3, PIP, PKD2L1, PKHD1, PKLR, PLA2G1B, PLA2G3, PLP1, PNLIP, PNLIPRP1, PNMA5, PNOC, PODXL2, PON3, POU6F2, PPEF1, PPP1R17, PPP1R3A, PPP2R2B, PRAP1, PRB2, PRB4, PRCC, PRG2, PRLH, PRM1, PRODH2, PROK1, PROKR1, PROP1, PRR7, PRRG2, PRRG3, PRSS1, PRSS16, PRSS21, PRSS55, PSTPIP1, PTPN20, PXN, PYCARD, PZP, RAD51C, RAET1L, RASAL1, RBFOX1, RBP2, RBP3, RDH12, REG1A, REG3A, REG3G, RETNLB, RFLNA, RGS8, RHAG, RHO, RIMS2, RIT2, RNASE2, RNASE3, RNASE6, RNF128, RORC, RSAD2, RYR1, S100A7, S100A8, S100A9, SAA4, SACK1F, SCGB1D2, SCGB2A1, SCGB3A2, SCML4, SCN7A, SDS, SEC14L3, SEMA6B, SEMG1, SEMG2, SERPINA10, SERPINA12, SERPINA4, SERPINB5, SFTPB, SGCB, SH2D4B, SHANK2, SIGLEC11, SIGLEC12, SIGLEC5, SIGLEC9, SLA2, SLAMF1, SLAMF6, SLAMF7, SLC10A2, SLC10A6, SLC17A1, SLC17A4, SLC17A8, SLC18A1, SLC22A16, SLC22A8, SLC23A1, SLC23A2, SLC24A4, SLC2A14, SLC30A8, SLC34A1, SLC36A2, SLC36A3, SLC37A1, SLC39A12, SLC39A2, SLC39A5, SLC4A1, SLC51A, SLC52A3, SLC5A1, SLC5A10, SLC5A12, SLC5A7, SLC67A1, SLC6A12, SLC9C2, SLCO1C1, SLCO2B1, SLITRK4, SLPI, SMPX, SMR3B, SNRPN, SNTG1, SORBS2, SPACA1, SPACA3, SPAM1, SPATA12, SPATA19, SPATC1, SPATS1, SPI1, SPIC, SPINK5, SPINK7, SPMIP8, SPRR1A, SPRR1B, SPRR2D, SPRR2E, SPRR3, SSTR3, SSTR4, SSTR5, SSX4, ST6GALNAC1, STMN4, SULT1A1, SULT1C2, SULT2A1, SYCP1, SYN3, SYNPO, TAAR1, TACC2, TAGAP, TAS2R16, TBC1D10A, TCERG1L, TCL1A, TCN1, TDRD5, TENM1, TESC, TF, TFF2, TFF3, THEM5, THEMIS2, TIMD4, TLR7, TM4SF5, TMC2, TMEM100, TNFRSF8, TNFSF11, TNMD, TNNI3, TP53AIP1, TP73, TRAF3IP3, TRDN, TREM1, TREM2, TRHR, TRIM15, TRIM42, TRIM48, TRIM63, TRPM1, TRPM2, TRPM8, TRPV5, TRPV6, TSACC, TSC1, TSGA13, TSPAN1, TSPOAP1, TTC3, TTLL2, TYRP1, UBASH3A, UBD, UBQLN3, UCN3, UGT1A1, UMOD, UNC93A, USH2A, USP6, VNN1, VPREB1, VSIG4, VTCN1, WFDC10B, WFDC11, WFDC12, WFDC13, WFDC6, WFDC8, WFDC9, WNT10B, WNT16, WNT8A, XAGE3, XPNPEP2, ZCCHC13, ZFP42, ZGPAT, ZIM2, ZNF366, ZNF454, ZNF572, ZP3, ZP4, ZSCAN1

Column: mmc3.xls-Sheet1-Unnamed_10
Genes (170): AHCY, ALDH1A3, AMT, ANKRD1, APOB, ARF5, BANK1, BCOR, BLVRA, BSCL2, BTN1A1, C19orf33, C1orf115, C1orf21, C1orf87, CACHD1, CACNG4, CADPS, CALD1, CBLC, CBX2, CCDC60, CD164L2, CDK18, CDKN2B, CDX1, CER1, CHN2, CHRNB1, CITED4, CMTM8, CNTFR, CRIPTO, CSRNP1, CYP27B1, DAPK1, DDR1, DHRS3, DLX5, DPPA2, DYRK2, EDNRB, ELMO3, EOMES, EPHA1, EXOSC2, F11R, FBXO17, FGF18, FGFBP1, GAL, GALNT7, GATA4, GDPD2, GJB2, GJB7, GLUD1, GNG8, GPR160, GPR87, GRB7, GRHL3, GSPT2, GUCY1A1, HEYL, HMGN1, HOXB2, HOXC8, HOXD13, IFITM1, IFNLR1, IL1A, KANK4, KCNA3, KCNE5, KDF1, KIF17, KRT8, KRTCAP3, LAD1, LAMC2, LDB2, LEFTY1, LHFPL2, LRP8, MAB21L2, MAOB, MAPK13, MBP, MCOLN3, MERTK, MESP1, MEST, MSX1, MTSS1, NEBL, NEFH, NLGN2, NNAT, NUCLEOLIN, NUP50, OSBPL10, OTX2, P2RY2, PAG1, PAPSS1, PCDHAC2, PDLIM1, PIPOX, PITX1, PITX2, PKP2, PLEKHB1, PNPLA4, POU5F1, PPP1R16B, PPP1R9A, PSMD5, PTPN6, PTPRE, PYY, RAB25, RBP1, RCSD1, RERG, RGS5, RIMS3, RIPPLY3, RTKN, S100A1, SAGE1, SALL4, SCNN1A, SERPINB5, SFN, SH3GL2, SLC13A4, SLC29A1, SLC7A5, SLMAP, SOCS1, SOX10, SOX15, SOX8, SP8, SPATA12, SPMIP5, SPON1, SPSB4, SRRM2, SUSD2, TCF21, TENT5B, TGFBR3, TM7SF2, TMC6, TMEM88, TMEM92, TOM1L1, TRH, TRIB2, TRIM2, TRPM6, USP44, VAMP8, VPS52, VRTN, WT1, ZCCHC12, ZIC3

Column: mmc3.xls-Sheet1-Unnamed_11
Genes (111): ADAMTS8, ADCY10, ADORA1, ALX4, ANKRD33, ANXA9, AR, ARX, BNC1, C1QL1, CAMKK1, CAPSL, CCL8, CHST11, CIMIP1, CMTM1, COMP, CPA5, DAB2IP, DKK3, DNMT3A, ERAS, EREG, ESR1, ESRP2, EYA4, F11, FERD3L, FUT2, GABRQ, GFRA4, GLIS3, GLRA1, GNAS, GPR143, GPR55, GPR62, GRB10, HAT1, HOXA3, HOXA9, HOXD3, HOXD4, HOXD9, HPCAL1, HTRA4, HYAL2, IGFBP1, IL12B, IL15RA, IL36R, IL4I1, IMPDH1, KCND1, KCNJ4, KCTD4, KIF12, LAMA3, LARP1, LRRC4, LRRC75A, LYNX1, MACROH2A1, MAGEA8, MAGEB4, MARCHF10, MARK2, MTMR8, MYF6, MYO1C, NAGS, NEUROG1, NFATC2, NPFFR2, PAX3, PAX8, PAX9, PCDHGC4, PDLIM2, PDLIM4, PDZD2, PITPNM3, PKP3, POMC, PREX1, PROZ, PRRG4, PTGDS, PTHLH, PTPN5, RAC3, RASSF1, RSPH6A, RUNX2, SGPP2, TAGLN, TBR1, TBX4, TEKT4, THRB, TLX2, TNFAIP8, TRAF1, TSC22D3, TSPAN1, TTF1, UPK3A, ZAR1, ZBTB16, ZBTB18, ZIC1

Column: mmc2.xls-82TableMethy-SYMBOL
Caption: can effectively group hiPSCs separately from either hESCs or parental somatic cells (Figure 1B; **Table S1**)  Table S1. Methylation Levels of 82 Signature Methylation Sites in hiPSCs, hESCs, and Somatic Cells, Related to Figure 1
Genes (60): ACOT4, ASCL2, ATF7IP2, CCDC125, CD40, CEACAM3, CSRP1, CYP26C1, DAW1, DPYS, EPYC, GPR75, GPRASP3, GUCY2D, GYG2, KLHL34, KRTAP20-1, KRTAP21-2, LYLDT1, MEST, MIS12, MOS, MTNR1B, NEK9, NPVF, OR10J1, PDE1A, PLEK2, PXMP4, RASGRP3, REM1, RWDD2B, S100A9, SIAE, SIGLEC6, SLC13A3, SLC22A16, SLC5A8, SMR3A, SPATC1L, SPRR1A, SPRR1B, SPRR2A, SPRR2D, SPRR4, TCERG1L, TCIM, TEKT4, TF, TMEM176A, TMEM176B, TMEM45B, TRIM58, TSPYL5, TXNRD2, VMO1, ZFP42, ZNF248, ZNF441, ZNF491
